Source: Rummagene, which extracts columns of genes from supplementary tables. Genes are given as human symbols even where the study used another organism, and not in the table's order.

Genes (11): F2, STAG1, C6, STAG2, C5, F3, ATP5PF, C12orf57, C4A, C9, C3
Column: cgj-27-3-281.nxml-APPENDIX_TABLE_A1-EPA_Number

Paper: PMC11346625
